Paper: PMC10609562
Source: Rummagene, which extracts columns of genes from supplementary tables. Genes are given as human symbols even where the study used another organism, and not in the table's order.

Column: molecules-28-07146.nxml--Soil_Samples
Caption: matter transformation in the selected soil samples. All measured soil parameters are included in **Table 3**  Soil physicochemical properties (n = 8, C1–C8: number of soil samples selected for the study)C1C2C3C4C5C6C7C8
Genes (6): C2, C3, C4A, C5, C6, C7
